Paper: PMC7437936
Gene lists read by software from the paper's tables and supplementary files (Rummagene). Names were converted to human gene symbols, whatever the organism studied; row order is not kept.

Column: 12920_2020_738_MOESM2_ESM.docx-12-Gene
Caption: the 3′ gene mirrors the expression level of the fusion transcript (Fig. 1, Table S**12**)  Additional file 2. Fusion transcript detection using spatial transcriptomics [46–52]
Genes (6): ATP5ME, ELK4, ENKD1, GFOD2, SLC45A3, SLC49A3
